Paper: PMC10720132
Gene lists read by software from the paper's tables and supplementary files (Rummagene). Names were converted to human gene symbols, whatever the organism studied; row order is not kept.

Column: 12943_2023_1896_MOESM1_ESM.docx-12-Gene
Caption: Thirty miRNAs were analyzed for the CTC samples, though only **1**  Additional file 1: Supplementary Note 1. Definition of altruism. Supplementary Note 2. Modeling based on evolutionary game theory predicts persistence of altruistic subpopulation. Supplementary Note 3. Dynamics in spatially structured populations hints at epigenetic mechanism in mediating persistence of altruists. Fig. R1. Social matrix of interaction. From Hamilton (1964) and West et al. (2006). Fig. R2. Survival of the fittest and the tragedy of the commons within tumors. Fig. R3. Frequency-dependent selection. Fig. R4. Dynamics of altruism. Fig. R5. Estimating the parameters. Fig. R6. The observed saturating effect leads to a stable minority of altruistic cancer cells. Fig. R7. Epigenetic determination enables stable altruism. Fig. R8. Increasing therapy leads to more altruistic cooperation. Fig. R9. Why epigenetic-regulated altruism can persist. Fig. S1. microRNA expression in CTCs from breast cancer patients undergoing taxane treatment. Fig. S2. Heterogeneous expression of miR-125b in patient tumor samples and breast cancer cell lines. Fig. S3. Stratification of breast cancer patients based on expression levels of miR-125b, IGFBP2 and CCL28. Fig. S4. Relative survival analysis of miR-125b-associated behavior of breast cancer cell lines and xenografted tumors. Fig. S5. Mechanism of miR-125b-driven fitness disadvantage of cancer cell altruism. Fig. S6. Mechanism of miR-125b-driven fitness benefit of cancer cell altruism. Fig. S7. Heightened co-expressions of oncogenes and tumor suppressors in miR-125bHigh altruists. Fig. S8. MiR-125bHigh altruists are regenerable via a KLF2-mediated acetylation. Fig. S9. ChIP reveals protein-chromatin interactions at two different KLF2 binding sites. Fig. S10. Lateral inhibition maintains a sparse spatial organization of altruists. Table S1. Clinical characteristics of breast cancer patients for miRNA profiling of CTCs (Supplementary Fig. 1). Table S2. Clinical characteristics of breast cancer patients for miR-125b in-situ hybridization (Fig. 1A) Table S3. Selected results of comparative analysis of RNA-Sequencing of biotinylated miR-125b mimics versus control mimic pulldown (Figs. 2 and 4). Table S4. Results of comparative proteomic analysis of conditioned media from miR-125b or control mimic-transfected MCF7 cells using iTRAQ (Fig. 2H). Table S5. Clinical characteristics of breast cancer patients for detection of IGFBP2 and CCL28 protein levels in plasma (Fig. S6G)
Genes (13): CCNA1, CCNA2, CCNB1, CCNB2, CCNB3, CCND1, CCND2, CCND3, CCNE1, CCNE2, GAB1, GAB2, GAB3

Column: 12943_2023_1896_MOESM1_ESM.docx-13-Unnamed_1
Genes (31): AFP, AHNAK, ALDOA, CFL1, CST3, CTSD, DNAH11, ENO1, FN1, HBA1, HBB, HSP90AA1, HSPA1A, HSPB1, IGFBP2, ITIH2, KRT18, KRT19, LTF, METRNL, PKM, QSOX1, SDF4, SEMA3C, TIMP2, TPI1, TTN, TUBA1C, TUBB4B, YWHAB, YWHAZ
